Paper: PMC8323224
Source: Rummagene, which extracts columns of genes from supplementary tables. Genes are given as human symbols even where the study used another organism, and not in the table's order.

Column: 12957_2021_Article_2342.nxml--Function
Caption: have a close relationship with tumor-related pathways’ activation and inactivation (Fig. 4A, and Table **3**)  The CNV-Gain and CNV-loss frequency of m5C regulators across 33 cancer types (Top 5)KICHNSUN1NSUN2NSUN3NSUN4NSUN5NSUN6NSUN7DNMT1DNMT2DNMT3ADNMT3BTET2ALYREF
Genes (10): DNMT1, DNMT3A, DNMT3B, NSUN2, NSUN3, NSUN4, NSUN5, NSUN6, NSUN7, TRDMT1

Column: 12957_2021_Article_2342.nxml--Genes
Genes (13): ALYREF, DNMT1, DNMT3A, DNMT3B, NOP2, NSUN2, NSUN3, NSUN4, NSUN5, NSUN6, NSUN7, TET2, TRDMT1
